Source: Rummagene, which extracts columns of genes from supplementary tables. Genes are given as human symbols even where the study used another organism, and not in the table's order.

Genes (12): AP3B1 CTPS1 DDX3X EPHA1 KMT2D LRBA LYST MCL1 NBAS RASGRP1 STXBP2 TP53
Column: Table4.xlsx-sheet1-Supplementary_Table_S4_Candidate_variants_identified_by_whole-exome_sequencing_in_the_patient_with_Epstein_Barr_virus-related_T_NK-cell_lymphoproliferative_disorders

Paper: PMC12643967
